Paper: PMC5802045
Source: Rummagene, which extracts columns of genes from supplementary tables. Genes are given as human symbols even where the study used another organism, and not in the table's order.

Column: mmc4.xls-Human_Database_Protein_Report-Gene_Name
Genes (29): ATP5F1B TUBA8 TUBB8 NACA RPS14 H2BC12 CECR2 HSPA8 PRDX4 RPL10A GDI1 TRAP1 ACTB RAB44 RPL39 RPS9 ZWILCH GAPDHS INTU TPI1 GAPDH KRT1 ATP5F1A EEF1A1 HSPA9 RAB1A PHB2 POTEF CHMP4B
